Paper: PMC2747839
Gene lists read by software from the paper's tables and supplementary files (Rummagene). Names were converted to human gene symbols, whatever the organism studied; row order is not kept.

Column: 1471-2172-10-48.nxml--Protein
Caption: we believe are the most interesting results of this work, are summarized in Table **2**  Summary of putative NLR ligands predicted to bind to their LRR domains, based on similarity of surface features between NLRs and TLRs with known agonistsNOD1NOD2NOD3IPAFNOD4NALP1NALP2NALP3NALP4NALP5NALP6NALP7NALP8NALP9NALP10NALP11NALP12NALP13NALP14NAIPNOD5CIITARITLR1TLR2TLR3TLR4TLR5TLR6TLR7TLR8TLR9TLR10
Genes (10): TLR1, TLR10, TLR2, TLR3, TLR4, TLR5, TLR6, TLR7, TLR8, TLR9

Column: 1471-2172-10-48.nxml--HUGO_name
Genes (22): CIITA, NAIP, NLRC3, NLRC4, NLRC5, NLRP1, NLRP10, NLRP11, NLRP12, NLRP13, NLRP14, NLRP2, NLRP3, NLRP4, NLRP5, NLRP6, NLRP7, NLRP8, NLRP9, NLRX1, NOD1, NOD2

Column: 1471-2172-10-48.nxml--Nomenclature
Genes (31): CIITA, NAIP, NLRC3, NLRC4, NLRC5, NLRP1, NLRP10, NLRP11, NLRP12, NLRP13, NLRP14, NLRP2, NLRP3, NLRP4, NLRP5, NLRP6, NLRP7, NLRP8, NLRP9, NOD1, NOD2, TLR1, TLR10, TLR2, TLR3, TLR4, TLR5, TLR6, TLR7, TLR8, TLR9

Column: 1471-2172-10-48.nxml--Charge_similarity
Genes (11): NAIP, NLRC4, NLRP11, NLRP14, NLRP2, NLRP3, NLRP9, NOD1, NOD2, TLR3, TLR8
